Gene lists read by software from the paper's tables and supplementary files (Rummagene). Names were converted to human gene symbols, whatever the organism studied; row order is not kept.

Genes (2201): MRPL54, DCP1B, TRIM65, TFDP1, ANPEP, NKAPD1, WDR90, MSRB3, MANF, PUS1, GATD3, FBXW9, ATP5PB, CEBPA, RANGRF, AUH, SRPRB, ERICH1, MT2A, ZNF814, NOAZFP, RPL30, NOL8, PTGES2, RPL9, MRPL34, EIF3K, BDH1, FUZ, PDCD2, RPUSD3, UBL7, EBAG9, TRMT10C, ELMO3, MRPL4, PSMD14, ATAD3B, DHX33, DIS3L, ZDHHC9, NUDT8, NOL9, DPH2, THADA, TANGO6, EIF2B4, MRPS18B, CCDC34, EXOSC5, GEMIN7, MCCC2, KANK1, CASKIN2, TRAP1, MRPL36, SLC39A3, SHLD1, DNAJC25, SLC33A2, SMIM12, MOCS3, VARS2, NENF, BLMH, WDR24, TIMM22, OXSM, NKRF, ZNF581, NUS1, HSP90AB1, SMARCA4, DNAJC12, TIMMDC1, RPS14, DNAJB11, RPS15, PSTPIP2, CSKMT, BABAM2, NUTF2, GPHRA, MDN1, PAXX, LSM5, TELO2, SMIM24, RAB38, FAM174C, MYLIP, CISD3, SDAD1, BRIX1, SSBP1, DPAGT1, ZMAT2, KCNQ5, XTBD1, LZTR1, NAE1, AATF, BAG2, ZNG1B, MAP6D1, BCKDHA, TSN, RPL35, MRPL57, SAMM50, PRMT7, B3GALT6, NUCB2, LY6E, TBC1D24, GFM1, HIBADH, ACADVL, UCK2, ABCE1, MRPL1, GTPBP4, NTPCR, PSMB7, TFRC, S1PR3, CRLS1, ADRB2, EPOP, AURKAIP1, FAAH, MYBPH, NAGPA, GRWD1, COASY, KIAA0930, NASP, RPLP2, MRTO4, SYMPK, PHB2, NOC3L, ZNF35, TFB2M, C20orf96, MCCC1, SNU13, SLC17A9, ARL16, LENG9, CAPN15, MTSS2, ZNF576, NDUFA7, ZNF219, DHX9, RNASE3, FAM156B, PAK1IP1, NDUFB2, RPS26, DCUN1D5, TGFBR3L, LARS2, NUP62, DUS4L, NCLN, FUT7, PWP2, LSM10, COQ4, MYL6B, PDIA6, REPIN1, ESS2, ATXN10, HSPA5, PARD3, TTC27, TYSND1, RUMY3, TRIM14, PARVB, TMA16, GTF3C2, LEO1, SDHB, NOL12, SNRPD3, EXOSC4, GSTM3, PHPT1, RPL28, ADA, ZBTB44, C3orf80, UIMC1, XPO5, METTL1, CPSF6, CANX, PFDN6, ITPA, MSI2, ZNF692, UBQLN4, GINS2, SF3B6, PPAN, CLPB, TRIAP1, DCTD, NCBP2AS2, IFITM2, NDUFS7, ARMC10, MTHFD1L, EIF2B5, BCLAF1, POLR1G, ESF1, CNPY2, MIEF1, NMRAL1, UQCC4, EEF1AKMT1, DIPK1B, EIF4A1, RUVBL1, ZMYND19, AKAP8, TXNRD2, MRPL15, HTRA2, SDHA, EIF4EBP1, KLF1, CINP, COMMD1, BRD9, PNPT1, SCMH1, SART1, ATXN7L2, APRT, SEMA4A, CCDC71, INTS11, SLC25A19, MRPL43, COA6, SHLD2, NOC4L, RNASEH1, CAT, TIMM23B, MRPS16, LRRC34, NR6A1, U2AF2, NREP, ZNF839, AKAP1, PPT1, INTS13, UQCC6, RPL23, ZNF691, POLR1F, SF3B5, ESD, POLR3B, DHRSX, DOHH, ABCF1, TMEM86B, SELENOH, COMT, PUDP, TIMM44, UQCRC2, TRIM32, RAPGEFL1, SDF2L1, CCT5, MRPS26, SYNCRIP, LAS1L, DDX21, RPL26L1, TIMM10, COCH, ZBTB16, PYCR1, TSSC4, C1orf174, NOMO1, CYCS, PPP5C, KCNK5, PUSL1, GATB, FAM32A, TMEM201, NDUFS5, DDN, NDUFC2, EEF2KMT, B9D1, FDXACB1, SGTA, SNX5, ZSCAN5A, CST7, RPL17, ZNRD2, SENP3, TFDP2, SLC19A1, RPL10A, MIIP, PDRG1, RARS1, SNRPE, TSEN54, SLC22A4, SOX12, PIWIL4, FKBP7, ZNF764, GTF3A, UAP1, ZNF202, ABCF3, ST3GAL4, ZNF74, MRPL3, TMEM109, RCL1, SCAMP1, TESMIN, PEX14, SSBP4, RPIA, UBA52, STRAP, SLC25A22, AMD1, DRAP1, ENTREP3, RPL35A, PCCB, HEATR3, UTP23, ARHGDIB, ECI2, ZNF121, RPL14, TM7SF3, NIFK, MICOS13, AKT2, GEMIN5, RPS21, HSD17B10, PWWP2B, FBRSL1, ZBED3, BID, RBM6, MRPL21, CCDC85B, PTCD1, XPNPEP3, NCALD, CEBPZ, NDUFAF1, PFKM, CCNB1IP1, CCDC12, MTX1, PRR7, CPNE2, FAM204A, MFNG, SUPT3H, HNRNPDL, IL23R, TRAPPC2L, METAP2, HIBCH, STMN3, RPS11, TRIP6, CIAO2A, UTP4, CUL1, EARS2, PRMT5, UBE2E1, PRELID1, IMPACT, NDUFS3, KDM5B, UCHL3, POLR3E, CMSS1, GPI, NAF1, RPL21, RPL18, LRPAP1, CES2, TGFBRAP1, AEBP1, ADGRB1, ANAPC1, POLR3K, POP1, NME1-NME2, TRMT44, PSMG4, H2AC6, HACL1, C8orf33, TPM2, ZNF830, MKKS, TMLHE, PRCP, HOMER3, SIK1, RPS25, SCO2, TATDN1, PPAT, HDHD5, MT1X, AHCY, MRPL42, PUS7, ATP6V1C2, SYNGR2, ATP1A3, VILL, OXLD1, GEMIN4, ALG8, NXF3, TIMM50, ZNF512B, TMEM147, AAMP, GALNT2, SLC29A1, NDUFB3, DDX28, GTF3C6, AZU1, DPY19L2, HSPA4L, ATP5PF, SUCLG1, LKAAEAR1, CCND2, SMARCC1, ERGIC1, MSL2, GTF3C4, DHX37, CRLF1, HNRNPM, CCDC137, RABEPK, NELFE, AVEN, DGKG, UQCC3, UBXN8, FBXO25, POLR1A, UTP20, PLPPR3, U2AF1, XPO4, EIF5B, CBR1, COX7A2, FAU, ODC1, DNAJC2, NME3, ELP2, NME1, RPL27A, UBALD1, PDIA4, ZFAND1, EIF3CL, ANAPC5, ATP23, SCARB1, ISOC2, NPM3, BTK, ATR, LRPPRC, REXO2, MANEAL, VDAC1, ATPAF1, NAA15, NEURL4, BRMS1, RCC1L, ABHD14A, EIF3I, NDUFA3, BCKDHB, CDCA7, POLR1C, ZC3H15, INO80B, MEPCE, GTPBP10, FAM133B, GPN3, PDCD2L, RWDD2B, PARS2, NOL6, MTA3, ACAD9, LMAN2L, TARBP2, FASTKD2, PACC1, NUFIP1, RPL7, ATP5PO, CNPY3, GART, DDX24, ACTR3B, TFAM, HAUS7, ATP5F1B, CCDC138, PSMD6, NIT2, EGFL8, HMBS, COX6C, THOC5, CTU1, SERPINB10, SORD, PMPCA, REXO4, OLA1, NEK3, NOP16, GET3, BEND3, NOCT, TAF1D, ADAT3, C15orf61, POMGNT2, TBCA, CSTPP1, MYBBP1A, ADGRA3, PPIA, FSAF1, TBCE, ARHGAP23, ALKBH3, PRR3, GATAD2A, HDDC2, QDPR, RPL13A, UTP3, NLE1, PTRH2, MAPK12, MTIF2, LSM12, ZNF783, AHSA1, TSKU, KATNB1, CUTC, RBX1, UBE2G1, RPTOR, ALG14, ASIC1, DDX51, LYRM7, KCNN2, IDH3A, GJA3, ARL4D, NAA20, C1QBP, PIH1D1, FLAD1, DDX54, ECD, GFUS, RTRAF, GTF2A2, ZEB2, STAR, DDX31, SRSF7, ERLIN1, EIF4EBP3, SETD6, RBM28, TCTN3, IMPDH2, SKIC8, CITED4, EMC1, MRPS22, MGST2, ZNF343, PPM1G, MRPS28, RPS13, CD302, NUCLEOLIN, GCDH, TBL2, SRFBP1, PNO1, TIMM8B, ACADSB, PPHLN1, EIF3D, GCSH, ILF3, MACIR, TMEM131L, RCC1, ORC5, SLC35B1, PSMG3, CHPT1, DYNLL1, LRWD1, ZCCHC4, COX18, MT-CO3, MROH6, WDR59, SLC9B2, ZNF771, DCTN1, B4GALT2, MTFP1, IFT22, ACOX3, MVB12A, ENDOG, CCT8, PRPF19, SNRNP35, STRBP, CHST10, HSP90B1, ZNF416, PRKAR1B, TMED10, ASB13, IMPDH1, NXT1, NUDT19, DRG1, PUS3, RPS24, ZNF500, COQ8A, MRPS14, RITA1, PPA1, METTL8, UCKL1, UBE2E2, SARS2, TAF4B, UQCRB, THOC7, GFER, UNC93B1, MAGED1, NDUFAF6, MYDGF, DKC1, GNPNAT1, TXNDC17, MSTO1, DVL1, KBTBD11, JAGN1, ANKRD55, BCKDK, NOL10, DIMT1, PPP1R27, HOXD13, MZT2B, TMEM126B, ZC3H8, NDUFB9, PLEKHJ1, POLE2, TIMM9, RRS1, THOP1, RIOX2, COA5, CAMKMT, GFOD2, HNRNPL, UQCC2, WDR36, NSUN2, NCDN, ATP5MK, PNP, MRM1, MPLKIP, GATC, NOM1, SMIM30, ALYREF, DARS1, NOL11, SET, BBS5, RCHY1, ZBED4, NME4, XRCC2, NBEAL1, DNAJC17, SRGN, YBX3, MPO, NDUFB7, SPR, CDK2AP1, PALB2, NDUFV2, ZNF614, MRPS31, TMEM186, EIF3G, C12orf43, PSMG1, SCLY, NOP2, ALDH18A1, NUP35, TIGD1, NOP58, RSL1D1, NAA25, EIF2B3, TBL3, SLIRP, SRRT, RPP40, RTL10, ATAD3A, NOG, MRPS17, RIDA, RABL2B, GALNT14, MRPL44, SDF4, ZHX3, CLEC11A, MTHFD1, PDHA1, EIF2A, TEF, NEU3, IGLL1, UBOX5, AK2, UQCC1, TSFM, TMA7, SIGMAR1, PTCD2, CD320, TEX2, DNAJB5, MTPAP, METAP1D, TOMM40L, TCOF1, ME3, NDUFA5, PEX26, TYW2, NUP93, MECR, YARS2, KBTBD6, SH2D4A, FITM2, L3HYPDH, EIF3C, POLR3H, TMED6, RPF2, SERHL2, CHST12, RAN, AAR2, DUS1L, SCAP, NELFCD, ALG1, TMEM126A, NPRL3, EDF1, GPN1, NDUFB5, NOPCHAP1, MED6, MRPL48, EEF1AKMT2, ZBTB2, WDR18, LYZ, MTERF3, CYP2W1, PTPN2, AFMID, ERI3, MTRFR, RRP1B, RPS15A, GNL3L, ATP5MC1, COG2, STOML2, MIX23, MCU, RIOK2, ALKBH8, RPL37A, INTS9, ADK, ATG3, CCDC169, TMCO6, RPP30, EEF1B2, PPRC1, ALDH5A1, ACAT1, RNF126, SLC8B1, THUMPD2, ETFA, RPL4, OSBPL1A, CRBN, MTR, AASDHPPT, NUDT3, RPL36A, KXD1, LRRC47, MEGF8, SLC37A4, PARD6A, UQCRH, TRMT61A, TPRKB, MRPS9, ADAT2, FTSJ1, BRD3OS, GTF2H3, RPL39, SEH1L, RASGRP2, DNAJC7, DDB1, AGPAT5, HSP90AA1, DDX1, CFAP97, ARL4A, BUD23, MACROD1, FLNB, CUL4A, NDUFA11, DDX41, NR2F2, SSNA1, CLUH, SRSF3, POFUT3, TCERG1, PRPS1, PDCD6, TRNT1, CLN6, BNIP3, DEAF1, TMEM203, COLGALT1, MRPL58, XRCC6, PRDM13, TRUB2, COX5A, ELOB, RIOK1, TPCN2, MRPS30, CUEDC2, ARL2, ZNF584, FTSJ3, MON1A, CENPV, CCNC, CHML, ZNF444, MYG1, TUFM, TPI1, WDR73, DDX10, ZNF775, INTS1, EI24, ANTKMT, FABP5, ZNF593, TSR1, COX7B, MTREX, TCEAL4, OGFOD3, LIN28B, PHOSPHO2, PAICS, TUSC2, URI1, WDR77, KPTN, ATP5F1E, SNAPC5, LARS1, NUBPL, TASOR2, DIS3L2, MRPL9, THYN1, AGMAT, MRPS12, NUBP2, HMGN5, SLC39A11, PIM2, IFT38, SLC39A4, GTSF1, TIMM23, POLRMT, PPIH, GTF2H2C, EMC2, GMDS, ST13, APBA2, PUF60, TCEAL9, MALSU1, GLA, PRSS57, ALG5, CTNNAL1, NTMT1, WDR3, NT5C, IGSF8, RDH14, GAL, POLR2H, MTFMT, TCF3, THOC6, SYNGR1, ENO1, FOXRED1, LETM1, MRPS7, XPO6, PRCC, NUP37, LRP5, SLC43A1, KLF16, RRP7A, ERCC2, SACS, HSPB1, FRAT2, PTGES3, POLR2J, DNAAF10, FUT4, PARL, ANKLE1, NDUFAF8, RPS6KL1, MRPS18A, PATZ1, KCNH2, ZNG1A, SURF6, MRPL32, CCT2, MTG2, PEMT, RTCB, TMEM119, STEAP3, MRPL23, RPUSD1, SATB1, FH, DDX19A, METTL26, NRROS, NDUFS8, POLD2, HNRNPH3, TENT2, KICS2, CTDP1, MT1E, TSR2, UQCR10, CLP1, BYSL, CHCHD1, BCCIP, SPOUT1, CDC123, SCRIB, GDAP1, POLR2I, DDX56, CWC22, FAHD2A, TENT5C, ZNRF3, POLR1E, PHB1, JTB, IPO11, C19orf53, SETD4, GRAMD1B, POLR2D, CTXN1, DTD2, GRPEL1, CTPS1, EXOSC2, MORC2, BCS1L, CRACR2A, HIKESHI, PWP1, RPL7A, METTL5, TOMM22, MAGOH, AIFM1, COPS4, SPATA24, MIF, BAG1, PLD6, ANAPC13, UQCRFS1, CLTCL1, PA2G4, PES1, CSE1L, ATOX1, RRP1, URB1, DFFA, POP7, MRPS21, XRCC5, EIF5A, FUOM, COX4I1, STK11, DHX57, QTRT1, RFXANK, TSLIG3B, EIF4G1, APEH, COQ3, MBTD1, DUS3L, GTPBP3, ZNF544, YAE1, AIMP1, DDX27, DNPEP, NDUFA13, PTDSS2, CSTF1, MAGOHB, P2RY2, RRP15, NDUFC1, PRMT1, UFSP2, RPGR, RBM8A, DLAT, COX7C, CEBPE, AQP11, STEEP1, RPL37, SFSWAP, TTC4, SLC27A4, DNAJB6, NDUFB10, EEF1E1, RPF1, ATP5MF, KLHL13, UTP14A, ECSIT, CAD, E2F4, POLR1B, PPARGC1B, RBFA, METAP1, DGAT1, TARBP1, POLR3G, PLAC8, DYRK2, PEX10, COA7, MPHOSPH10, DDRGK1, P2RY8, CDK5RAP1, PEX5, CARM1, FASTKD1, PER1, ECHS1, ZNF141, CTSG, ELANE, DDX20, KLRG1, CA8, KIF9, RRP12, UBIAD1, EIF3B, METTL16, DFFB, PLAC8L1, PPIL1, ANKRD39, THAP11, COPS9, DHODH, ARFRP1, DUS2, TCP1, RPP21, ICAM2, DHX30, SRI, EIF3E, IMP3, UBE2J2, ZNF667, ADAM15, RPL36, ATP5F1C, QTRT2, ZNF146, ABT1, TFAP4, DHRS11, ERAL1, IFT122, PCID2, CRELD2, ITGA4, UQCRQ, DPP7, XAB2, SUPT4H1, ALKBH2, LTV1, ZCCHC7, MORN2, ZNF689, THG1L, TNFSF13B, STOM, THEM4, EPX, PHF14, TMEM177, FRG1, NMB, SLC35D4, TXNL1, MRPS25, GUF1, DNAJC11, VAMP5, RPUSD2, DNTTIP2, COMTD1, ASPNAT, FARSA, GPR183, HADHB, DTWD1, NPRL2, SDHAF4, THAP3, UTP25, TMEM70, SLC27A5, TYW1, GGCT, FASTKD4, HBE1, LIPT1, PRRT4, NDUFS6, HNRNPA1, ARL5A, POGLUT1, NARS2, EIF3H, ZNF579, COIL, GALNT17, SPCS1, PSME3, GPATCH4, SOWAHD, ZNF587B, CHLSN, CRELD1, VMA21, SOX18, ST6GAL1, ACSL5, TMEM161A, METTL2A, NPM1, FYCO1, MED11, USP36, SDHD, ATP5ME, PPP1R10, CDC20, BCL7C, SNAPC4, FBXL6, GPR63, DCTPP1, RPS10, VDAC3, THRA, TARS2, PODXL2, NDUFAF5, SDHAF3, TEFM, HAGHL, NOP56, MDH2, YBX1, SNRPG, HNRNPC, DTD1, APTX, NKD2, ZNF480, MRPL55, COMMD9, GEMIN8, TASP1, SINHCAF, NFKBIB, QSOX2, CCDC61, MISO1, ANP32A, KLHL23, EMG1, CHERP, ENTR1, VKORC1L1, MTRES1, SLC35B4, TMEM41A, LRRC20, IGSF10, CRYZL1, KDM1A, TUBGCP4, TAF1A, IRX3, FKBP8, MTARC2, ARL14EP, FBXL15, MYC, AGK, USP10, FPGS, EXOC3, ENTPD1, TYRO3, CCDC51, TNPO2, SNRPA1, AIMP2, CCDC66, SLC38A5, FBXO4, SPRYD4, DDT, CYP27B1, SHQ1, KDM8, FAM117B, TXLNG, ZNF639, PPP2R2D, ANAPC7, MED25, CDPF1, PUS7L, ADSL, IFT74, MIPEP, RPL36AL, NFXL1, CCDC124, NDUFA8, SNRPD1, CARNMT1, BOLA3, TXNL4A, GTF2F2, MZB1, GRHPR, YJU2, ZNF30, PPT2, BTF3, SLC25A39, RCC2, URM1, SRSF8, CYB5D1, STX8, PSME4, PUM3, PLIN2, NDUFA10, CS, SRP72, LYRM4, NUDCD3, ZNF485, SLC20A2, PPIB, DPY30, FAM162A, CARS2, NUP42, ZNF169, EIF4B, NADK2, YRDC, HEMK2, ILF2, SNRPB, U2SURP, UTP15, C18orf21, TNFRSF21, MCM3, QRSL1, HSPA8, PARP1, RNASEH2C, NDUFAB1, PFDN4, GCNT1, ADAMTS1, SMS, UBE2G2, MRPS15, RET, PMS1, MOGS, RBM19, ACY1, LRP3, SLX9, ELAVL1, DYRK1B, LARP1, PDIA5, CLPX, MTCH2, PTDSS1, SLC36A4, LLPH, CERKL, GRAMD4, CCT6A, HPDL, YDJC, MAK16, CHCHD6, EXOSC3, MS4A3, CDCA7L, CTSL, GHDC, TMED1, CAMTA1, FBXO41, MCM2, RPL3, SUMO3, BANF1, WDR12, DESI1, CCT4, TRIM28, MRPL39, CENPT, CLC, HMOX2, MPND, CFDP1, ZNF696, MKS1, SETMAR, RSAD1, GTPBP8, MLLT1, NHP2, TRIM13, DDX19B, GSTK1, GADD45GIP1, LUC7L, TAMM41, ZNF324B, TIPIN, ADRM1, MTLN, GAPT, RPL23A, NPAS1, EIF1AX, IMMP2L, PSMD7, UBAC1, POLDIP2, TAF11, MAEA, MRPS33, NOC2L, CPNE1, MRPL12, ZFTA, MBD3, PDAP1, RPL8, NEIL2, ZNF566, PKIG, TIMCC, MRPL37, ANKS3, NDUFA9, ADM5, HNRNPD, ALKBH4, PLA2G4A, RPL18A, CSTF3, FUNDC2, EEFSEC, PPP6R1, GNL2, DUSP2, MTAP, SLC39A10, HSPBP1, NEURL1, COX14, MRPL24, HSH2D, KNOP1, TRMT2A, SAP18, LDHA, FAAP100, TRMT10A, RAC3, TFB1M, ME2, POLD1, SAAL1, CCDC59, ABCB10, GNL3, HDAC3, MMACHC, SH3BGR, SNRPC, ABHD14B, FKBP4, ZDHHC11B, GLRX3, ELP3, PTPMT1, TENT5A, ANP32B, TOMM20, UROD, PRTN3, XYLT2, BORCS5, SMYD5, WDR89, RPS3, CEP290, POLG2, SURF2, NGDN, IMP4, PYCR3, PRDX2, POLR1H, TNFRSF1A, CHORDC1, BOP1, SLC35F2, MAFK, PPP1R14B, SPATA13, FAM216A, SLC25A15, D2HGDH, SLC39A14, MTA1, CCNJ, CITED2, DDTL, GCFC2, KYAT3, RFK, CHCHD10, BMS1, MTHFD2L, DCAF13, GPHN, METTL18, TIMM17A, ISG20L2, CTSW, RBIS, CCT7, ZC3HC1, RRP9, POFUT1, RNASET2, MRPL28, NUDCD1, PSMA5, NIPSNAP2, MAN2B1, DNAJC8, RDH13, STIP1, EMC6, RRP8, B4GALT5, MRM3, CDK4, UTP11, THAP4, RPUSD4, ADSS2, SREK1IP1, HDHD3, SMIM11, TSPAN4, LAMTOR2, ANKRD46, UNC5C, TOMM34, PIGL, CYC1, NOL7, CDK20, WDR74, SGPP2, SUCLG2, CFL2, ZMYM3, ZNF17, DHX35, ANKRD27, GAS6, NAA50, CWC27, RPSA2, SRSF1, L3MBTL2, NUDT7, TTLL12, IKZF5, PRR22, RPL41, SUPT16H, ZBTB9, MRRF, WDCP, CFAP68, AEN, TEX10, VARS1, PRELID3A, WDR46, PIGF, MRPS18C, HSPH1, PAAF1, CISD1, TSR3, TTC1, UQCR11, ZNF408, TGS1, RPS7, GYPC, NDUFV1, MYCBP, TOP1MT, TSPAN33, EIPR1, SYNGAP1, TNFAIP8, PDSS1, MRGBP, LDAH, ZNF48, DHRS4L2, STARD7, ABL2, TACO1, MRPL17, CCDC102A, SLC75A1, STUB1, OPA1, NR1D1, MPI, SELENOW, EFTUD2, DAP3, PLCXD1, RBM3, CCDC78, MRPL14, ERH, PSMB3, HDGF, MCAT, PGM1, CFAP298, PELP1, GLRX5, NDUFAF7, ZNF32, SKOR1, PRDX4, PHKA1, MAP7D3, DPM1, MAT2A, UCHL5, DHX34, PXK, SMYD3, FBXL19, GPD1L, PACRGL, MRPS34, PRMT3, AIRIM, ZNF598, RIN1, CDK6, SPRY1, RWDD1, UNG, DCPS, ZNF574, NR1D2, AARSD1, HDAC4, COPS7B, CDV3, CLNS1A, RLIG1, COA4, POLE3, SGF29, DNAAF2, RPS28, PSMA2, MRPL45, ATRIP, YWHAG, MRPL22, VEGFB, HEATR1, SSR4, HYAL2, SNUPN, TFR2, CLPP, NPDC1, NOB1, TBC1D1, NHEJ1, TOMM5, ARMC6, NUDT11, ABCB7, PDCL3, EIF3J, MCRIP2, PPA2, PIGW, FGFBP3, PDXP, PFDN2, MRPL35, DNAJA1, GTPBP6, PNKD, IL12RB2, TXN2, TAF1C, ZNF37A, DZIP1, OGDHL, NAPRT, PRKRA, MRPS23, FBXO31, CPSF3, PDCD5, FOSL1, PNPO, CEP83, HILPDA, PYGL, TMED3, DNAJC19, ZNF420, DERL3, ZNHIT6, COX5B, IFRD2, WARS2, NUDC, CAMKK2, P4HB, PAM16, UQCRC1, DTNB, FTCDNL1, WDR70, TPRN, RPL34, POMGNT1, TSPAN3, WDR83, CSNK2B, DEXI, MRPL16, MED24, FARS2, WDR43, MYB, SEC63, NIP7, RTN4IP1, NDUFAF3, EIF4E, SPATC1L, PSMF1, RPL10, HSPD1, ASMTL, MRPS2, ABTB2, NSMCE1, SMN2, IRF2BP1, BZW2, ZNF749, DPH7, TMEM120B, PFAS, CCDC25, TRMT11, TONSL, PTPN3, SNRPB2, TMT1B, LDHB, HK2, IDH3B, RXYLT1, RPL22L1, FAHD2B, DCAF4, PRG2, MRPL46, ZNF22, HSPE1, TOE1, DPH1, GPR85, LANCL2, ABCF2, PIGU, ELP5, PRPS2, RPAP3, RPS27A, NT5DC3, HYOU1, RPS23, EPS8L1, TIGD5, RPL6, MRPL20, DENND1A, MED9, COX10, PSMC1, NR2C2AP, PRMT6, TSLIG3A, CSPP1, MEN1, TIMM21, NELFA, RPP38, PDIA3, ATP5F1A, CTU2, ENTPD6, TSEN2, LSM6, TRMT1, TGIF2, KHK, MRPS27, SLC16A1, ISCA1, ELAC2, MRPS35, TIMM8A, NAXE, CRYZ, COX16, CIAPIN1, AK4, COA3, ABCC4, HMGB1, COPS2, RPL7L1, TXNDC5, IFTAP, VAMP8, WNT10B, TRAF2, TMEM69, LYSMD2, MX2, PABPC4, SF3A3, TAF9, NOP14, TRIT1, SSB, SLC25A4, MRPS5, WDR75, PGAM5, INTS10, IPO4, EMC8, TMPRSS9, RPL22, USE1, ZNHIT2, NTHL1, DDOST, THAP7, CHID1, NAA10, DNAJA3, TBX1, HDAC2, PYURF, UBE2N, IQCK, IMMT, IFT57, ZNF835, JMJD4, NR1H3, UFSP1, DDX49, HSPA9, GSPT1, FKBP1C, ADH5, ACBD6, ATIC, LYST, CCT3, FAM185A, NFE2, RGS18, INTS5, TERT, ADISSP, GRAMD1A, DPH5, FASTKD3, COL23A1, UBE3D, APEX1, MRPL2, CLPTM1L, ZNF296, GNB1L, MEST, TMX2, SLC7A2, ATP5F1D, MRPL11, PHF5A, HOXA11, TRMT5, C8orf82, PET117, MCM7, KAT2A, RHOT2, DBP, ANKRD13B, HERPUD1, TMEM141, SS18L2, RPL24, DECR2, PMM2, LIAS, POLE4, NAT10, SLC25A32, FIBCD1, ATF7IP2, MARS2, ALDH1B1, FBL, ENKD1, CD79B, DNAAF3, RUVBL2, ECE2, MRPL47, FARSB, NECTIN1, PEBP1, GAR1, TSPO, HSPA4, FCF1, ZNF114, GALK1, IGFBP7, GEMIN6, PSMA3, KARS1, TOMM40, MRPL40, SMYD2, JMJD8, NAT14, CCNH, CLYBL, B4GALT3, ZBTB12, NDUFAF4, MCM5, EIF3M, TOMM70, TMEM50B, SSRP1, AMOTL1, LSM2, ZNF346, NLN, RPP25L, KTI12, NACA, MRPS24, CCDC86, EIF2S1, ELP6, ZBTB24, LYAR, EIF4A2, DPCD, MIMS1, UBXN1, SNRPD2, DNAAF5, LIG3, FXN, DNPH1, RPS29, MRPL50, WDR4, SLC5A6, NDUFAF2, NDC1, PFDN1, NGLY1, PDF, LPO, UTP18, YWHAE, C19orf44, RPL11, RPS3A, CACYBP, SIL1, NSA2, SLC22A16, ANKRD16, SRSF2, DMAC1, CALR, PDCD11, OTUB1, RHOV, PABPN1, BCAT2, MICOS10, TTLL4, DDX18, MATK, CYB5A, SERBP1, DUSP23, KCNG2, NANP, SUMO2, H1-2, RABL6, METTL13, WDR35, THAP12, PIGT, SFXN2, CFD, RNASE2, UROS, MGST1, RPL38, EIF5AL1, GOT2, MZT2A, SPNS2, DAXX, IPO5, SUPV3L1, NSMF, CHCHD4, MRPL13, PTCD3, NUP88, UBE2V2, CHD1L, SRM, OXNAD1, NDUFB8, GSPT2, EXOSC7, EHMT2, URB2, POLR2E, UMPS, MLC1, HIRA, LRFN4, PINX1, BEX1, MSH6, CWC15, NSMCE2, DRG2, SCO1, ALG3, MNDA, MAPKAP1, FKBP1A, EBNA1BP2, IARS1, NOLC1, SAFB, SNRPA, AMER1, BDH2, CNDP2, TUT1, IFITM1, GPS1, PHF23, MRPL19, CCDC106, NSUN5, UBL5, TRAF7, WDR5, SLC25A26, SMIM10, SFXN4, RNASEH2B, TLCD1, BCL11A, RFT1, ASS1, CNBP, MPHOSPH6
Column: DataSheet3.xlsx-Intersection_FC_1_5_padj_0_05-Downregulated; DataSheet9.xlsx-downregulated-MAT_RNA-Seq_FC_1_5_Padj_0_05
Caption: Click here for additional data file

Genes (1599): GINS2, INF2, TRMT10C, SCML2, COX15, ARFRP1, WNT5B, RNF169, GCFC2, ZNF35, SLC39A6, POP1, UTP20, DLAT, YRDC, PDF, CEP290, THEM4, MAT2A, MCM2, HILPDA, WWOX, RPUSD4, AK4, GTF3A, MRPS7, NPM3, LIAS, FDXACB1, EBNA1BP2, MRPL46, BLMH, GEMIN4, SCAI, C8orf33, CRPPA, METTL16, PPARGC1B, OAF, MCPH1, RAD18, NUCLEOLIN, FITM2, IQSEC1, RBFA, BAG2, LAS1L, HSPA1A, PPP2R1B, TASOR, CPT1A, TCF15, OGFOD2, SLC39A10, PRR11, NOP9, HK2, GSPT1, ASF1A, NOP58, ZNF830, HACD2, NRTN, ASTE1, CHAC2, NAF1, MTMR1, ZBTB24, UCK2, MRPL55, SRFBP1, BAG5, ZNF254, ARHGAP22, CIP2A, RANBP1, DFFA, PTMA, MRAS, HSD3B7, QTRT1, EIF5AL1, ZNF367, BCL6B, NUP153, TIMCC, VKORC1L1, NMD3, HDHD5, METTL18, LIN28B, DNAJC10, TASOR2, ATP23, RBM25, TNPO1, MTG2, NSUN2, ANKRD28, TSEN2, FXN, PPA1, RNF182, LMNB2, NUP133, PTCD3, FARSB, PHRF1, MTR, ECHDC2, RPIA, TAF1A, ZNRD2, UNC93B1, SLC25A10, SLC25A32, HSP90AB1, KRR1, ABHD11, SRRT, DHX36, BCR, TLCD4, PCGF6, ATP1B2, ZBTB26, RPL7L1, MPHOSPH10, ALG1, ZNF618, IMP4, CHRNA5, ZNF770, SPN, IREB2, RSAD1, RPP40, KCNH2, FKBP5, DDX31, NTMT1, PRPF40A, FGFR3, ANKRD16, DDI2, IFRD2, PHB1, SRM, MIPEP, LYRM7, CNN2, AQP1, CTPS1, TRIM32, MIX23, MOCOS, DTD2, USP1, OR51B5, ZBTB6, PWWP2B, UBE2N, YJU2, NAT14, NFRKB, CFD, GEMIN6, HSPH1, PTBP2, FAM133B, THEM6, RRP1, IPO11, TFR2, HNRNPAB, BUD23, DHX57, C17orf58, PALM3, RUMY4, TANGO6, MAGOHB, TBC1D24, MRPL42, SNRPC, SLC38A5, FECH, SAXO3, PRRC2C, DDX46, ESF1, SMYD5, FAM117B, CA1, STIP1, MATR3, KCNJ8, TRMT1, ZHX3, CCT3, STAR, ZBTB2, POLR1A, MCM5, ZNF689, SLC25A41, UAP1, MED1, TMEM168, MRPL3, ZNF219, WDR4, HYLS1, MTDH, DHRS3, EBLN1, CSK, MRPL20, GEMIN5, EARS2, KBTBD6, PECR, PRR22, HAND2, MTBP, CEP57L1, USP7, ATAD3A, ENOPH1, PPAN, ADORA2B, XKR3, E2F2, POMK, SUCLG2, TIFA, AGO2, DDX10, MBLAC2, CUL1, COPS2, NDUFA10, G3BP1, ZNF543, METTL8, POLR1E, DNAJC12, ZNF441, FUOM, DSC2, DNAH14, CBX2, HS3ST3B1, SSX2B, RNF2, NOC2L, UCHL5, NME4, PTGES2, ENGASE, PPAT, CDK2AP1, SACS, CCNE1, MTIF2, AK2, CCDC86, SCFD2, ZMYND19, KIF7, EPPK1, TCTN3, EOGT, NOP56, SART3, MGA, GDAP1, MS4A3, NFYB, MRPS17, PTPN11, ZNF30, EIF3CL, FAM124B, HIPK2, RPUSD2, ACTL8, EIF2B3, RAB3IL1, MAP6D1, NOCT, BRD9, MRPL50, MTERF4, PDCD11, MCCC2, KLF15, PUS1, CBX6, SMS, NOM1, SLC29A1, TUFM, RPL26L1, ITPRIPL1, DOHH, ZKSCAN4, ISG20L2, SEH1L, TMEM14A, SKA3, IPO4, ZNF593, CNBP, RNF20, EXOC3L4, GAMT, DHODH, EIPR1, SYNGR3, RBM28, JADE2, NUP88, MPP3, TRMT44, RANBP2, KCNQ4, SET, RFC3, DES, PTCD2, SERPINF1, RIPOR1, LPL, DICER1, CRACR2A, FBXO45, C1orf74, YTHDC2, XPO4, FJX1, EMC8, NT5DC3, SLC22A4, CCND1, SMN1, CACYBP, GCAT, NUS1, EEF2KMT, CNOT7, MRPL12, FKBP7, FTSJ3, NOL9, PRKAA1, TAF4B, FARS2, DDX1, NT5C, LARS2, ZSCAN12, ADGRL1, MARS2, TERT, ORC5, METTL2A, L3HYPDH, TULP4, TMEM201, METTL1, SNRPD1, MAGOH, TTLL4, NMT2, ALKBH8, PTER, RGCC, MYB, PDSS1, BOP1, RCHY1, FAIM, ZIC2, IVNS1ABP, EXOSC2, ZNF343, SLC25A39, WDR35, KLHL17, GART, SLC27A5, PKN3, PRR12, NOP16, NUDCD1, APEH, MRPL19, PPID, ISOC1, RAE1, CCN1, SNRPF, MAD2L1, SLC30A10, CUL4A, RNF138, FABP5, IFT54, WDR12, EIF5B, STEAP3, AHSP, BCKDK, TMEM177, RCSD1, NUP214, NOP14, PDCL3, RRP7A, B4GALNT4, GCSH, UBE3D, GLB1L2, RCOR2, MYC, MRPL28, THAP4, PFKFB3, DUSP9, LARP4B, LRRCC1, SLC39A4, RPF2, NEK3, MYH10, ME2, SMNDC1, MRPL39, LIN7C, GSE1, RRP15, MRPL11, CYB5A, TSFM, ANP32E, URB2, KLHL8, ZNF639, CALB1, YDJC, NOPCHAP1, STUB1, PDZD8, NEFH, JADE1, PELP1, LRFN1, POMGNT2, FASTKD4, THNSL1, CENPF, TMEM33, EPB42, CCDC8, ZW10, ATRX, RUMY1, RUVBL1, IL40, MGAT3, ZNF74, TOMM22, RPE, PRNP, TSN, ZNF579, CHCHD4, MAST1, RUMY2, KCTD6, ZNF496, TTLL12, POLR1G, PICK1, TRUB1, ZBED4, P2RY1, SLC27A2, ZMPSTE24, WDR24, ANKEF1, CMSS1, RPP25, POLRMT, HBZ, KIF14, PATZ1, IPO5, LRRC20, IDH3A, NME3, NOTUM, TIMM22, KPNB1, NUP205, USP2, TFDP2, SDE2, IDH3B, ADCY3, CCT4, SNX5, MTHFD1, TRMT61A, MANEA, MACIR, PGAP4, SERBP1, ZNF146, LANCL2, POLE2, SMG8, GAB1, DTD1, NAA20, LHX6, MRPS18C, CAND2, ICE1, SLC25A22, PEX26, JMJD4, UBE2G1, PRMT5, SRSF7, D2HGDH, UTP15, SSBP1, SNRPE, NKRF, HSPA1B, MRPL18, KTI12, PRPF19, SH2D3A, SLC30A1, UTP23, BCL7A, HMGN5, RBM17, TRAF3, PNO1, WAPL, FBXL19, DNAJC2, NSMCE4A, TTF1, EXOSC5, RPL22L1, MDN1, DHX9, GPR160, FAM216A, DNAJC19, CLSTN1, PEX5, NAA16, CHORDC1, HNRNPC, SIMC1, NR1D1, PACC1, MCM4, MRPS15, YARS2, DCAF1, NIP7, HSPA8, PSMC6, SLC35F2, SAAL1, PKP3, EFTUD2, PLPPR3, ATAD3B, KCTD15, MACROD1, HBD, FCF1, XRCC5, CISD3, BAG4, NOL8, FAM217B, ELAC2, KPNA5, MRPS24, FLAD1, HMBS, PITX1, TMEM141, MANEAL, AARSD1, NLE1, LETM1, SMU1, RASGEF1A, PSMD11, EIF1AX, MRPL58, E2F8, AFG2A, SASS6, CHD1, RNF207, ETF1, POLR1F, ZNF614, TNPO2, PODXL2, SPTBN2, IKZF1, POLR1H, F12, CSE1L, SELENOH, UGGT1, RGS14, MED9, NOC4L, KAZN, GNL3L, TMEM64, DDHD1, MYBBP1A, EBPL, PUS7, AMD1, USP46, SLCO4A1, ARMC8, RCC1, MPHOSPH6, GUF1, FAM120A, ZNF202, TRIM58, PEX3, RTN4IP1, NEK6, LARGE2, NEURL4, CCDC88C, PRR3, CAVIN2, IGFBP4, NRROS, AASDHPPT, DARS1, EIF2AK4, EIF3G, NR6A1, CCDC169, PNMT, LARP1, MYCBP, POLR3A, DLL3, RABGGTB, DKC1, FKBPL, FAM162A, URB1, ATP6V0E2, ARHGAP11A, PSME3, PRMT6, PSMD12, FAM185A, PWP1, SMIM13, PYCR3, SRPK1, PKP4, ODC1, MRPL34, DNAJC11, NSMF, ZNF142, PYURF, CCDC112, ANP32B, APOOL, TMEM52, NEK4, RHOXF2B, PDPR, PSPC1, TRIAP1, HDDC2, HACD3, LCLAT1, ANAPC1, FAT1, GTPBP3, BICD2, HEMGN, ERCC6L2, LMNB1, KRAS, SHPRH, TRNT1, PER2, DEPDC7, LRP5, PRSS21, NOC3L, NOL11, KARS1, PKIG, CSTF2, SURF6, GNB4, GTPBP4, ACTR8, NCEH1, ADAM15, MRPS31, ZNF581, POM121, CDC42EP1, DUSP23, ING5, OR52D1, POLR2D, MRPS9, NOLC1, DCTPP1, KCNH4, UQCC1, ZNF696, SLC10A4, PSMD5, DLG3, BEND3, CCDC120, ZNF629, HSP90AA1, TNFRSF21, NPRL2, SLC23A2, DBR1, HSPE1, ZNF574, SF3A3, ZNF526, ZBTB12, NSD1, LUC7L, PRDX2, ACTR3B, EIF3C, PPIF, TESC, SPATC1L, TOE1, PPP1R9B, ISOC2, MIOS, OR51I1, PUS7L, SLFN14, EHD4, LRPPRC, MYCBP2, CHST2, SCAF8, XPO1, ZNF232, DDX18, DHX37, JRK, ZNF587B, HSD17B8, LRRC40, PMS1, ANKS3, ZNF777, DLC1, GPR63, RBM12, PDCD2L, NRDE2, ZNF391, CCT5, BMI1, ABCF2, ZNF17, NFIX, HDAC2, HSPD1, ZNF467, HEATR1, NHP2, DNAJA1, SPIN4, XYLB, EFNA3, EIF4A3, HMGN3, AMMECR1, AMER1, SLC18A2, MSH6, GAL, CWC22, SLC25A30, MACF1, MRPS35, SMIM15, PFDN4, FBRSL1, TCF3, POLR3F, GPATCH4, CFL2, LRRC58, EFCAB10, BRI3BP, TMEM69, CCDC6, MRPS26, WDR18, ZNF485, NETO2, FYCO1, SHQ1, SIVA1, PACSIN3, ABCB10, CCT2, NDUFAF4, FBL, PLD6, CARNMT1, WDR3, CHST14, OPA1, GTF2H2C, RRP9, CTU2, MRPS2, CEP83, AGO1, DDX21, ACSS1, EPCAM, RFWD3, ASPNAT, AGPS, L2HGDH, AP1AR, CPNE7, MECR, ENTPD1, PPIE, INAFM2, STEAP1, MRI1, EXOSC3, XRCC2, SHMT1, CNKSR3, VMA21, CHCHD10, TGS1, UBE3A, MTREX, NUDT12, CCT8, PDIK1L, MKRN3, TMX1, TIMM10, DDX51, TCP1, C1QBP, FRAT2, CCDC138, LCOR, CAMKK2, COA4, SOSTDC1, PRPF31, TIMM21, NAA40, CSPG5, PKP2, GAGE1, CHST10, WDR75, PAFAH1B3, TSR1, TFAM, NUDC, HTR1F, SURF2, USP10, TXLNG, PPIP5K2, SLC4A1, CARM1, LHB, WDR89, SUMO3, RUMY3, CDC14A, POLA1, ANP32A, GAB3, TMEM237, ARL14EP, GADD45GIP1, CCDC71, TAP2, RPS26, DFFB, TPCN2, HNRNPH3, DDX19A, CCT6A, CSNK2A3, MEIOB, SMPD2, PON2, ACTR5, UTP14A, EMG1, EXOSC4, PARP1, MRPL16, LDB1, NAT10, MRPL47, ESPN, C1orf52, TGIF2, TTPAL, CDV3, COMTD1, MRPL1, OXNAD1, RPP14, MICAL3, NOL10, TTC27, KNOP1, DNAAF2, NOB1, FASTKD3, DDX56, LLPH, DBN1, TYW3, CHMP6, ABCE1, FKBP4, NME1, CLSPN, POLR3H, RCN2, GPALPP1, RCN3, ADISSP, WDR74, AQR, ZFYVE9, EFNB1, GTF3C4, PPIG, NACC2, CRYAB, CCNA2, NRARP, TIMM50, PHAX, NAA15, ZNF296, CDK5R1, ZNF57, ZMYM3, LMTK3, KREMEN2, PLA2G12A, NGDN, NDUFA5, HMMR, FAM241B, PAK2, FIP1L1, TRIM14, SLC19A1, LRP11, VPS51, CDK6, CWF19L2, SLC17A7, TMEM9, DIPK1B, SLC35G1, DDX27, OTUD6B, CASKIN2, ZNF398, MTHFD1L, MOCS3, SLC25A38, HNRNPD, TSLIG3B, ZNF48, TOMM40L, VPS13A, C2CD2, MSH2, GLOD4, GTF2H3, AFMID, COCH, TRMT11, GAR1, MRPL44, LSM6, CCDC66, RAB11FIP2, POLR3G, UTP18, DNAJC25, ZDHHC8, GMDS, CCNB1, LTV1, DCAF17, RBMXL1, POLR1B, UTP14C, TRIM26, FGFR4, PGAM5, DTWD1, DNTTIP2, TFB2M, RBM3, PIK3R4, TPD52L1, MIEF1, DNAJA3, CDK5RAP1, NUP155, KLHL23, NUP54, TMX3, PRPS2, WDR77, ADSL, ZNF236, TAF15, ERICH1, SOHLH2, AEN, POLDIP2, ALKBH3, HMGB1, RRS1, POLR3K, NTPCR, QTRT2, HCFC1, RABL3, METAP2, PINX1, RAD54L, SLC39A14, EIF3B, SLX9, GRWD1, FARSA, POLR1C, CEBPZ, RAC3, MTERF3, SRP72, RELN, RITA1, GTPBP10, SLC35D4, CENPV, POLR2M, PARPBP, SMYD2, CTPS2, ZFR, ALKBH4, FGF2, MMACHC, NFE2L3, IMP3, GRPEL1, RIOX2, RREB1, SUV39H2, PRPF18, NFXL1, MRPL32, ERCC6L, SLC9B2, CDCA7, CTAG2, SOD2, CHCHD6, DHX33, ANKRD13B, NPM1, RSL1D1, EPOP, MAP3K4, ZNF620, TADA1, FAM78A, MARVELD1, RAN, GLIPR2, IMPDH1, PA2G4, TESMIN, ST6GALNAC4, SKP2, RIOX1, STAP2, CLNS1A, BARD1, CCT7, PLK1, MIMS1, RBM27, THUMPD2, RHOXF2, TOMM5, PRR19, AGPAT5, STXBP4, HOMER1, PRMT1, SLC2A8, NXT1, BBS5, TEDC2, POU4F1, ZYG11A, RRP1B, ST8SIA6, SMIM10, POFUT3, ANKLE1, PES1, TNFRSF8, NDST1, COQ3, ADAT2, POFUT1, KNSTRN, LBR, ZNF121, DUS2, BCCIP, COX11, PNPT1, PRXL2B, GRSF1, NBN, PRKDC, UPF1, CITED2, FAM184A, DDX52, NOL4L, HNRNPU, UBE2G2, DHX35, TMPO, RBM26, BRIX1, SPDL1, ARMCX5, MCAT, RBM14, GAREM2, MRPL4, KCNJ11, DGKE, UTP4, DDN, KATNB1, GPRIN1, RIDA, MRPL21, MRM2, GINS1, SLC2A4RG, SDHAF3, DSG2, GTF2H2, TEX15, MRPS34, NTHL1, RDH14, SIKE1, VANGL2, JAG2, CDC20, ADD2, TEAD4, CASKIN1, YBX3, RCC1L, KAT2A, C12orf43, NSUN5, STAT5A, RPTOR, TFB1M, TRMT6, CLPB, PLAGL2, CCDC116, EMC1, MMS22L, WDR43, CCDC152, SNX22, HMGB3, ZCCHC4, SMC2, PGRMC2, COA7, MTPAP, SLC25A4, TSHZ1, DTWD2, SLC18B1, ZFTA, CHD7, COQ8A, CRLF3, SLC40A1, SEC14L6, TGDS, NDC1, RPUSD1, NIFK, PRKD3, FSAF1, MIS18A, MRPL2, RBM12B, NOL6, METTL26, PEBP1, RLIG1, MAP7D3, SLC5A6, SCO1, DBNDD1, TIMM13, MAK16, ASPM, BYSL, ZNF576, PNPO, CCDC43, HS3ST3A1, GFM1, CCDC102A, GDPD1, ASCL2, CDCA7L, TFDP1, SERHL2, EIF5A, HSPA9, TCERG1, PRELID2, DPH2, ERCC2, U2SURP, NOP2, MTMR4, EXOSC7, REXO4, SPR, MRPL13, TCOF1, C1orf198, METTL13, EIF2AK2, PRR5, NAA50, OTUD4, CENPE, LMO2, ZFPM2, UNG, ZNF3, DPF1, LRFN4, PREP, TIMM8A, CD320, TARBP1, PSMG1, RBM15, CLUH, AKAP1, ZNRF3, CHERP, BNIP3, DUS4L, CSTF2T, RARG, KLF1, ICAM3, UQCC4, MRPS12, TET1, MALSU1, RIF1, LMBR1, SLC25A15, CUTC, HGH1, TTC4, LEPR, MSX1, LINGO1, STOML2, PGBD4, HBA1, CFAP157, LAP3, PKLR, NUP160, AKR1B1, UTP6, CERS6, NFIA, SIK1, GPAM, FOXH1, MEX3A, ZNF395, SFXN2, SORD, TBKBP1, RFX7, SLC25A37, RHOV, ERGIC1, SSRP1, SACK1D, POLE3, SMIM11, ASB13, SETMAR, RPP38, CWF19L1, LDHB, BRCA2, MTERF1, BDP1, BRMS1L, DDX28, UHRF1, TMEM109, CDK12, RLIM, RPL36A, SPRED1, TFAP4, SRRM1, KHK, BCKDHB, ARRB2, DDX55, SARS2, KDM2B, RUVBL2, FASTKD2, WDR46, MCRIP2, MYSM1, DUSP7, KICS2, UCP2, BRCC3, NAA25, VCPKMT, KLF16, SF3A1, TMA16, DDX49, PARS2, SPTA1, DDX19B, SUPT16H, KCNQ5, BCLAF1, PDE3B, NCBP2AS2, B3GALNT2, PFAS, FBXO27, RCC2, NMNAT3, FANCF, NUFIP1, TONSL, ALKBH2, MRPS5, E2F5, PTGFRN, OSR2, NDUFAF5, SMIM1, CCDC59, SGTA, MT2A, GOT2, UMPS, DNAAF10, FTSJ1, HACL2, POLD3, PSMG3, YY2, FGFBP3, ANTKMT, LPCAT3, KDM8, UTP25, SENP3, SYNCRIP, GTF2I, ACADSB, THOC3, COG2, ADA, PIAS2, PRMT7, GCHFR, PWP2, PER3, MAP2K3, PPRC1, RIOK1, TSPO, NUCKS1, FBXO41, TTI1, CCDC51, MGST1, DHX30, MRGBP, KDM1A, AHSA1, PLPP2, MRM1, STMN3, BHLHA15, NARS2, METRN, KDF1, TOMM40, RP9, SIGMAR1, ZNF257, B4GALT2, PPP1R14A, SLC25A12, NUP50, MATK, SNAPC4, PAK1IP1, MRTO4, PUM3, CKB, ZNF326, SLIRP, FAN1, NUDT16, IPO8, DNMT3A, CISD1, TTC5, TENT4B, MYCL, BMS1, PROSER2, SFMBT1, UBE2E1, HBQ1, TRMT2A, MT1X, MRPS23, FOXO3B, AHCTF1, PAICS, SAMHD1, PRPS1, CCDC134, MMP15, GATC, LDLRAD3, SAPCD2, ALDH18A1, NR1D2, IL15RA, AGK, TACO1, ABHD10, SMAGP, SNX18, SRSF1, LYAR, ALDH1B1, TRAP1, AIRIM, AARS2, PHF10, UBIAD1, FBXO4, VARS1, MRPS30, DUS3L, CHML, UBTF, TMEM123, MRM3, HSPB1, ZNF239, SOX12, GCDH, DERL3, PHB2, BRF2, FOXK1, GNL3, CCDC85C, EXOG, SMN2, WDR36, CBR1, TIPIN, RRP12, NADK2, ALG3, HBA2, SOX18, ADK, CAT, ELOA, ZNF22, ZNF512B, FZD5, MTRR, NDUFAF8, DDIAS, ABT1, SDAD1, BCL2L11, TBL3, NAAA, DNAAF5, KPNA3, WDR5, DYRK2, HBB, TRIB2, THAP12, DCAF4, PDHA1, CDKN1C, ECE2, POP7, TBX1, MCM10, SUPV3L1, NLN, RUNX1, FBXO30
Column: DataSheet3.xlsx-Intersection_FC_1_5_padj_0_05-Unnamed_1; DataSheet9.xlsx-downregulated-Unnamed_1; DataSheet10.xlsx-K562-MAT_RNA-Seq_1804
Caption: Click here for additional data file

Paper: PMC9634663 (part 1 of 8)
